Paper: PMC12232834
Source: Rummagene, which extracts columns of genes from supplementary tables. Genes are given as human symbols even where the study used another organism, and not in the table's order.

Column: 12882_2025_4314_MOESM1_ESM.xlsx-Sheet1-List_of_22_m6A_Regulators_with_Classification_and_References; 12882_2025_4314_MOESM2_ESM.docx-0-Gene_Symbol
Genes (22): ALKBH5 CBLL1 FTO HNRNPA2B1 HNRNPC IGF2BP1 IGF2BP2 IGF2BP3 METTL14 METTL16 METTL3 RBM15 RBM15B VIRMA WTAP YTHDC1 YTHDC2 YTHDF1 YTHDF2 YTHDF3 ZC3H13 ZCCHC4
